Paper: PMC11790200
Gene lists read by software from the paper's tables and supplementary files (Rummagene). Names were converted to human gene symbols, whatever the organism studied; row order is not kept.

Column: IJBMS-28-376.nxml-Table_1-Gene
Genes (11): BCL2, DDIT3, EIF2AK3, ERN1, GCLC, GCLM, HMOX1, HSPA5, IL1B, NQO1, PTGS2
